Gene lists read by software from the paper's tables and supplementary files (Rummagene). Names were converted to human gene symbols, whatever the organism studied; row order is not kept.

Genes (1152): SYNJ1, THBS1, GNG11, PTGS2, MRPL36, CCR7, NOP10, UBE2K, RPL32, IL6, C3AR1, SAE1, WNT3A, TRIM37, CXCL9, IGF1R, CCL20, TP53BP2, GNL2, MRPL1, MAPK14, OLR1, MAG, RPS23, SPCS3, ADRB1, VTA1, PDCD1LG2, TLR4, PRKCD, CAMKK2, CXCL2, PPP2R1A, ACAP1, MDN1, MED16, CSNK2A2, SMURF2, PLCB3, MYO10, TNFRSF10B, INPP4A, RPS12, PARD3, INHBE, WASF3, CANX, CUL4B, BAX, LAMC1, SH3GLB1, EHD3, AP2S1, ATG10, STAM, SPP1, CFI, IRS1, MRPL21, PARD6B, FZR1, LAMA3, GNG4, LYN, RPL14, CASP1, CTNNB1, RAET1E, EHD2, RPS3, PYCARD, IQSEC2, UTP14A, NCF2, RAB5A, SERPINE1, ATP6V0D1, VPS37B, MYL9, IRAK2, PRKAR1B, PAK3, SPRED3, TGFB2, PROS1, WTIP, ARRB1, AKT2, ACVR1B, PLD2, TUBB4B, CD44, CYBA, ATG4B, WWC1, MAPK13, TAB2, ITPR1, LAMA4, IL6R, FBXW11, PIP4K2B, ID1, FGFR4, ACSL4, RAB31, IMP3, TAB3, VPS25, RSL24D1, COL5A1, HLA-DOB, DYNC1LI1, PRKAR1A, CD74, IL11, CD8A, LEF1, TLR3, CD14, TBXA2R, PRKAG1, NFYA, APC2, BPNT2, CDC34, COL4A4, STAT1, LAMA1, ARPC3, RPL22L1, JUN, POP1, CXCL1, TLR5, ATP6V1H, MAP2K6, PIK3C2B, CNTF, NFASC, SRP19, PRKAB2, TNFRSF11A, PLPP3, PIP5K1C, IL18R1, KIT, P2RY1, RPS6KB2, RPL37, NGF, PXN, MAPK10, MRPL16, ULBP3, RCL1, WNT2B, RPS27A, PAK6, PRKACB, RPS6, JAK2, PRLR, TNFAIP3, FOSL2, STK3, MAPK11, ADAR, CNTN1, RPP25L, ATG4C, CALR, MRPS21, CREB1, CBLC, ULK2, LTB, NOD1, IL1B, MED14, STAT2, CHMP4B, FYN, EHD4, COL3A1, RPS15A, RPS6KA4, RPL9, MAGI2, TBKBP1, BMP2, TNFRSF6B, TUBA3C, ANPEP, FZD5, SQSTM1, MET, TBK1, OCLN, CLDN4, CRK, IL13RA2, ATG7, IMPA2, CASP3, HERC3, RPS6KB1, NCOR1, SELL, RPL4, ULK3, CD276, CDIPT, PROC, MRPL3, SPRY1, POP5, WNT4, C2, PDGFA, PRKAA1, PLPP1, ADCY6, RPL11, RAB7A, FOSL1, ISG15, RPS26, GSN, MPZL1, NOB1, MSR1, SH3GL1, DLG2, WNT10B, AIFM1, MRPL12, NCF1, TNF, ATG4A, SPN, JAM3, B2M, ATP6V0C, CHMP5, USP8, TNFRSF9, TUBB3, RAET1G, RPSA2, CDC20, EEA1, CLTA, RPS18, RAB11FIP1, VEGFC, KAT2A, XIAP, VTCN1, RABEP1, FOLR1, TUBA1C, BIRC3, NECTIN2, CCL27, ACP5, NLRP1, TNXB, RPS10, ALCAM, VAV2, CSF1R, MMP2, RPL10A, ITGB1, NRAS, TNFSF14, ATP6AP1, AP2A2, IL17RA, CHMP3, MRPL15, SYNJ2, TCIRG1, DNM2, WDR36, RPL37A, CXCL8, TAB1, PPP1CB, ID2, RPL35A, FGFR2, UBE2Z, AP2M1, TNFRSF8, F8, CLDN23, JUNB, DGKI, RAC3, POLR3D, UBA1, FHL2, TIAM1, HLA-A, ARHGEF1, SOCS6, MAP3K1, ACAP2, JAK1, RNF125, AFDN, ITGB7, COL27A1, AMOT, RIPK1, CD9, CSNK1D, CPT1C, MRPL2, SNU13, IL24, NF2, IFNGR1, COL6A2, ITGA5, NEDD4, RAB5B, FOXO3, RASSF1, ITGA11, BRAF, PLCG1, C5, AXIN1, FGFR3, UBE3C, DDB2, RPL13A, FGR, ROCK1, UBE2M, UBE2O, WNT11, HLA-B, SH3GLB2, NLRP3, F2R, BIRC5, GUCY1B1, SMURF1, BCL2, ICAM1, MRPL28, CASP6, DNAJC6, RPS15, NOTCH3, ATP6V0A1, RPP25, MAPK1, ITGA10, RPS24, M6PR, ITGB2, RAC1, MRPL10, UBE2R2, CCL5, KLHL13, PIAS2, IMP4, RASSF5, RPL31, RXRA, TNFRSF21, GAB2, STK11, GNL3L, TNFRSF1A, GNL3, HLA-DPB1, TFRC, RHOA, PLAUR, LRRC4B, RPL7, TRAF6, BMPR1B, PIK3R3, RIOK1, LATS2, BECN1, NOD2, FZD8, CXCL11, ITGB4, F11R, FZD10, PREX1, VPS37C, C2orf15, PAK1, SIPA1, WDR3, TRAF2, VASP, NECTIN1, MOB1B, CAMKK1, THBD, ATG16L1, ATP6V1B1, MRPS10, TRADD, IKBKB, CREB5, CSF3, CLDN15, PIAS3, SFTPD, IL1RAP, ACAP3, CIITA, SOCS5, MRPL13, PIK3C2A, BMP8B, DLG1, MAP2K1, UTP15, CD22, POLR2E, ARRB2, MYD88, ADRB2, ERCC8, STUB1, GNAI2, VCAN, NXT2, CARD9, IMPA1, COL1A1, GIT1, CTSS, CYLD, PIAS4, PLCD3, PPP2CA, INPP5B, HSP90B1, INHBA, RPL17, COL4A6, LEPR, BIRC2, MOB1A, PDGFC, CD81, INPP1, CUL4A, CDC23, VEGFB, SEC62, RPL19, RPL34, CAV1, MASP1, RPL29, NHP2, STAM2, MRPL18, TEAD2, CFLAR, DVL1, AXIN2, HDAC3, YWHAE, CXCL10, TGFBR2, MGRN1, COL2A1, CTNNA1, MYC, RASGRP3, SNAP23, CCL2, AGRN, PRPF19, IL7R, CBLB, GABARAPL1, UBE2W, RAC2, SRP72, PTPRM, NEDD4L, DAPP1, CCND2, LILRB4, IFIH1, RFXANK, MRPS6, TNFRSF11B, CCL22, GHR, RAB11FIP5, SPRY4, ATF2, GUCY1A1, DNM1, TRIP12, RPL15, CHMP7, OSCAR, POLR2F, UBE2I, PLCG2, IL1R2, ARFGAP2, PTGS1, LLGL1, NLGN4Y, TNFRSF10A, RPS27L, SLC2A1, WASF2, CLDN9, HLA-DPA1, PPP3CA, TCF7L2, RAB22A, RAB11FIP2, UBE2A, CAPN2, ATP1B1, RAP1B, VCL, OTUD5, YWHAB, MED24, ASAP2, RASSF6, UBE2G2, F3, LCK, CD59, GRK3, CREB3L2, PGAM5, TEAD4, CCND3, XRN2, MME, HSPA1A, DAB2, IRF3, IFNGR2, NXT1, TBC1D4, RILP, RPL36, COL6A3, POLR2L, NFKBIE, MRPS5, ATG12, REXO1, AGAP2, CXCR2, CDH4, PIP5K1A, BCL2L1, CPT1B, IL12RB2, WNT7A, PLA2G4E, RASGRP1, CHMP4C, CD70, PLA2G4B, RIOK2, STING1, RPL6, TLR2, COL1A2, MRPS2, CADM1, PLA2G6, AIM2, RAP1A, KAT2B, SNAI2, VEGFA, ITGAV, HLA-G, CD274, CLDN3, MAP2K4, ATP1B3, FZD1, YWHAG, RXRB, ELOB, SOX2, NGFR, TCF7L1, NFYC, NOS1, CDH3, PIK3CA, HDAC2, RHOBTB2, TNFRSF12A, ENDOG, DNM1L, CD36, FBXW7, CSF2, WASF1, EHD1, SEC11C, ARPC5, RPS9, WNT6, MRC2, LIMK1, MRPL24, ADCY3, THBS2, MAP3K8, LSG1, ACTB, SHC3, CXCL14, CXCL12, GRK5, ULK1, BCL10, RRP7A, IL15, CAMK4, EPN1, LIMK2, MYL7, TUBB6, PPP1R12A, MRPS7, UBE2Q2, CXCR1, PDIA3, BCL3, MRPL14, POP7, ARAP2, IL2RB, IL4R, MRPL9, CBL, LAMP1, NCAM2, JAG1, MRPS15, UBA52, UBA6, SMAD2, CDC26, VAMP3, RPL27, DDB1, RAN, PDGFRA, SMAD6, CD244, LIFR, SMAD1, CD47, PARD6G, SKP2, NOTCH1, UBE2D3, DHX58, RAB11FIP4, MAP3K7, ORAI1, APAF1, CCN2, WNT16, FZD7, PPP3CB, JAK3, RPL38, RPS4Y1, SDC1, PAK4, MARCKSL1, PIK3AP1, PRKAR2B, IL15RA, NFATC2, ITGA4, ATP6V0E2, SOCS7, PTPN11, RPP40, TP73, HLA-C, ACVR1, PIP4K2C, RPLP0, HERC4, LHB, CASP10, TNFSF11, REXO2, ESR1, PDGFRB, MEFV, C1R, TNFRSF10D, ACTN4, GRK6, PFKP, UBE4B, ANAPC11, ACSBG2, NKD1, CLCF1, MRPS16, EGFR, ANAPC5, CD72, PI4K2B, NCAM1, ITPR2, COL5A3, NFKB2, SPRED2, KLRC1, PLCD1, UBE2L6, TKFC, AP2B1, PTK2B, ACACB, STAT6, TCF7, EPN2, MICB, IFNAR2, KITLG, DGKA, IRAK1, EDAR, WDR75, MRPS18A, CDC27, GNB4, PDCD6IP, MRPL27, ARAP3, TEC, COLEC11, IL21R, PIKFYVE, CXCL3, INHBB, CRKL, STX12, MLKL, STAT5B, UTP6, EDN1, COL4A1, AKT3, TYK2, LDLR, IL1R1, TREX1, MAP3K5, SMAD7, ADCY9, INPP5D, WNT5A, PI4KA, SH3KBP1, PATJ, PIN1, DYNC2H1, CTSB, MRPL32, AP2A1, MRPL34, PLCB4, LAMB2, HLA-DMA, IMMP2L, PRKX, C3, STX18, ANAPC4, RPS11, STAT4, FOXO1, ATF4, IKBKE, TNFRSF14, CDS1, PLA2G4A, COL6A1, CLEC7A, LAMC2, RPL27A, PPIL2, CD7, THRA, TAF9, ATP6V0A4, PLAT, SPHK2, LDLRAP1, CFB, RPL35, MAP2K2, PLA2R1, ITGA6, F5, SELPLG, IL20RA, TAPBP, MRPL19, TCOF1, RPS13, SIGLEC1, DDX3X, CD86, ACSL1, PRKAG2, INPP5J, RPS25, FLT3LG, VPS28, TNFSF10, MARCKS, TRIP6, THBS3, SPRED1, IRF7, ANAPC2, ATP6V0B, TOLLIP, TSG101, PIK3CB, RPS21, PRKACA, RPL28, WWP1, MICA, HRAS, GNA13, GNG12, IRF1, LAMA2, PFKFB2, RPS8, RPS2, CADM3, SKP1, YWHAH, DGKG, TNFSF15, DFFB, NRXN2, IL20RB, TUBB, COL11A1, VPS36, PSD4, CALML3, PLPP2, CHMP2A, PLCE1, INPP4B, RPL13, UTP4, MRPL22, TGFB1, RPL8, IFITM1, FZD9, TBL3, IL18, SUGT1, GTPBP4, GNB2, RPL22, TUBA4A, SRP68, HLA-DRA, WNT9A, ATP6V1E1, PIK3CD, SPRY2, IL22RA1, TANK, CLDN1, RAB11B, NCK2, CASP7, PRKCA, RPL18A, PRKCE, ACSL5, IL23A, MYLK, PPP2R2C, ARHGAP35, TRAF1, HLA-DQB1, TLN2, PRKCQ, HMMR, CARD8, PIK3C3, WNT5B, INHBC, SMAP2, MRPS9, ITCH, KLHL9, SLC2A4, UBE3B, FZD6, POLR2H, NEO1, PIP4K2A, TICAM1, BAD, COL5A2, CUL2, PLAU, TNFRSF19, RPL23, TNFSF9, IRF5, INPP5A, ASAP3, CD38, ARPC1A, MRPS12, TNFRSF10C, CD40, MRPL35, LAMB3, IRAK4, TAP1, NLRX1, UBOX5, ERBIN, DVL3, AMPH, AZI2, RHOBTB1, UBE2G1, ATG5, PLEKHO2, DYNC1I1, PPARA, ADCY7, CASP8, POLR1C, MAP2K7, STAT3, IQSEC1, IFNAR1, DVL2, GNAI3, MAPK3, F12, CCL26, GNAQ, POP4, UBE2D2, SEC61G, DLG4, UTP14C, SIRPA, PARD6A, IL2RG, MAP2K3, UBA7, HSP90AB1, FAU, CDC16, MITF, ATP6V1E2, GLI2, CSF1, RAB11FIP3, RPP38, TXK, INPPL1, GADD45B, NRCAM, NOP56, IRAK3, IL7, IL13RA1, CNTNAP1, TH, POLR3E, POLR3K, HSPA4, NCOA1, LAMP2, RIGI, RPL30, TP53, CDS2, GUCY1A2, CARD11, CFD, TREM2, PPARG, ITGA2, PRKAR2A, TNC, PPP2R2A, UBA2, IFI30, TUBA1B, ITGA2B, ICAM3, GNB5, WNT7B, CREB3L1, TUBB2B, CPT1A, XRN1, OSMR, XPO1, SPCS1, GNAS, ADIPOR2, SOCS2, TFPI, RET, IL6ST, OCRL, PDGFB, RPL5, PLCB2, CORO1A, ARPC2, ATP6V1F, ATG3, BMPR2, STAT5A, MRPS18C, NFKBIB, MTM1, MRPS11, MSN, MARCO, ERC1, ATG13, CCND1, SHC1, VPS4B, MID1, EPN3, CAV2, POLR3C, CD1D, IL1A, SPHK1, CUL7, CLTCL1, DGKQ, BID, ATP1A1, CLTC, PPP3R1, ROCK2, PPP2CB, NFYB, CARD6, JAM2, RPL12, ATG4D, FN1, ITGA1, FZD4, PLA2G4C, EDA, SDC4, PTK2, ARHGEF12, UBE2J2, ATM, MRPL33, EPS15, SDC3, MRPL4, MYLK4, GAR1, VCAM1, MRPL11, CISH, PAK2, C1S, ARAF, SEC61A1, SERPING1, FZD2, IKBKG, CLTB, ARPC1B, PLCB1, ULBP2, ATP6V0D2, PRKAA2, CFH, TEAD1, L1CAM, CDC42, DET1, CSNK2A1, THY1, RELB, ITGA7, RELA, POLR3G, PML, DFFA, WNT3, ITGA3, IL12A, SOCS1, STIM1, GNG10, TUBA1A, ASAP1, ITGB6, MAVS, RPL3, RPS14, KEAP1, CFL1, HSPA5
Column: 41598_2017_19010_MOESM15_ESM.xlsx-ZsG_vs_LN1-Unnamed_236
Caption: and interactions with the extracellular matrix (ECM) than ZsG cells (Supplementary Tables 7A and **7B**)  Supplementary table 7B

Genes (321): DVL3, TNF, LYN, CCNG1, DAPK1, EGR2, MET, TCF7L2, GSTA4, GLS, STK4, ARHGEF12, PAK2, LAMB3, ITGA2B, PTPN11, AXIN1, STAT3, FGFR2, ATF4, FN1, SDC2, BMF, TPR, THBS1, TCF7L1, MEN1, ARHGEF1, SS18, PIK3CD, LEF1, LAMC1, LAMC2, PKM, CTBP1, IRF3, CDC42, SOCS1, CCR7, HDAC2, STAT5B, EPHX1, BIRC5, ATM, NOTCH3, MMP1, IGF1R, ST14, YWHAH, PTK2, ITGA3, BIRC3, COL4A4, MECOM, HOXA11, PIK3R3, SUFU, BMPR2, ETV1, SDC1, NRAS, PDGFB, WNT4, CASP3, CREB1, DDX3X, GTF2H2C, CBL, RELA, FUS, RAP1B, RASSF1, SRF, EZH2, CCNA1, HDAC6, HDAC10, SND1, H2BC5, CHEK1, STK36, PAK4, ALDH3B2, ID2, MSN, GTF2H3, LAMB2, PPP1R12C, SIN3A, HSP90AB1, DVL1, ERG, SLC2A1, NCOR1, HSP90B1, ABL1, PPP1R12A, CAV2, PRKACA, CTNNA1, BAX, HLA-G, HDAC5, RUNX1, FLT3LG, ARHGEF6, CD14, ANK1, XIAP, NUDT16L1, SP1, RHOA, IL2RB, CDK14, CTNNB1, SMAD1, EYA1, RALA, DLG1, ARNT, PRKX, TRAF6, FGF5, LYL1, WNT6, TWIST1, AR, ITPR1, FZD10, CALML3, COL21A1, ITGAV, BCL2, TFG, RALB, ZFPM2, CYP1B1, GTF2A2, CUL2, FLNA, PDGFRA, MAPK1, LAMA2, FOXO1, CDC25A, HHIP, ATP6V0D1, HRAS, CRKL, FZD5, ETS1, IRF7, ITGA2, HDAC8, WNT5B, TP63, HBEGF, RALBP1, MAP2K2, VEGFB, DDB1, TGFB1, ITGA5, TAF15, BAK1, CD86, CD44, TP53, ROCK1, PDGFC, C3, FGF19, MAPK14, MSH2, STMN1, BIRC2, GSTO1, BCL2L1, CTBP2, SLC45A3, TPM3, KAT2A, ATF2, TGFBR2, HMGA2, PAK1, DAPK2, GLI1, BCR, MAP2K1, RXRA, PLCG1, ILK, ITGA6, LAMA3, VEGFA, DAPK3, HNRNPK, WNT11, TRAF4, ELOB, CDKN1B, PIAS2, ITPR2, EGLN2, RASSF5, HDAC1, IL1R2, RET, TRADD, EML4, PXN, HDAC7, TRAF2, ETV5, CYP24A1, FZD1, RB1, JAK3, CKS2, ETV4, RARA, YWHAB, CRK, SIRT1, WNT3A, GSTK1, CDK6, SMO, TYMP, BMP2K, E2F1, GSTO2, SHC1, ITGB1, FZD8, IKBKB, FGF11, YWHAG, UBE2I, CSF2, CDCA5, HDAC4, WNT9A, JMJD1C, PRKCA, DNMT1, RDX, JAK1, PTCH1, MAPK13, CD63, GOLPH3, NCOA4, SOX4, VAV2, MAD1L1, BMP2, CCND1, MAPKAPK2, MEF2C, RAP1A, FZD2, IKBKG, CDKN2C, MARCKS, PIK3CA, TNXB, SPINT1, PPP1CB, CSF1R, MSH3, GTF2H1, ELK1, HPSE, CCND3, EGR3, AXIN2, COL4A6, NR4A3, EGFR, RAC1, RPS6KB1, PPARD, RASA2, RUNX2, VEGFC, WNT2B, WNT7A, APPL1, PDGFA, AKT2, TLR2, JUN, BRAF, SSX1, BAD, CREB3L2, IRS1, IQGAP1, BCL6, RAPGEF1, PRKACB, NFKB2, ROCK2, BCL2L11, EGLN1, BMI1, DVL2, CBLC, GTF2H2, FRS2, ZBTB16, CBLB, MAPK7, ATP6V0D2, WNT7B, ACTB, KIF23, SMAD2, DNAJA3
Column: 41598_2017_19010_MOESM15_ESM.xlsx-ZsG_vs_LN1-Unnamed_238
Caption: and interactions with the extracellular matrix (ECM) than ZsG cells (Supplementary Tables 7A and **7B**)  Supplementary table 7B

Genes (1015): VCP, ARRB2, CXCR2, CAT, HBEGF, TGFBR2, ATP6AP1, DDB2, GNB4, CFD, ROCK2, HRAS, AP2M1, ARF1, FZD8, CD36, PYCARD, COX4I1, NOP53, MAOB, UQCRH, VCL, ALOX5, MAP2K2, ADCY9, TNFRSF10B, CLTA, ATP5MC1, TERT, NLRP3, CLDN3, VDAC3, BDNF, USP1, UBE2D2, WNT3A, NDUFV1, IDO1, STAT5B, FZD6, ATP6V1H, IL18R1, TMPRSS4, SERPINB1, SOCS2, NDUFB7, CYP27B1, GNAQ, ARPC1A, MAP3K7, RPA2, DYNC1I1, SNCA, ITGA1, NDUFS2, GABRG1, IFNGR1, FAN1, CDK6, NLRX1, NFKB2, PSMD3, FGR, FAAP24, PPP2R2C, CCND3, DRD2, IL21R, PLCG2, IFIH1, EGR2, HNF4G, LAMA4, ATP5F1E, ATP6V1B1, PKM, PDE1C, PRKAG1, NECTIN2, PALB2, PTPN11, PPP2CA, ADCY6, ARPC2, NOS1, IL12RB2, RPS6KA6, ACP5, TP53INP1, COL5A3, SLC2A1, JUN, RAB5B, C3AR1, MRC2, TBK1, H2BC21, CACNG4, MAP2K1, NCAM1, CYC1, FANCF, SEPTIN6, FZD5, COX7C, CALML3, PDGFRB, CIITA, SEPTIN11, ATG5, EPX, CD38, UBE2G1, RELB, PLA2G4B, HAT1, CD74, KLC4, HDAC6, PDE4D, CXCL8, CDKN1B, RAB1B, WNT2B, CFH, SLC8A1, MYH10, LAMA1, SRSF3, IL2RG, BIRC5, GYPC, SERPINB9, GABRE, SERPINB2, COL1A2, SHC3, TNFRSF10D, PSMD2, PSMD8, HDAC7, COL4A1, CFTR, MAP3K11, APOL1, DVL1, H2AZ2, ITGA6, DNAI1, UNG, RIGI, VIM, CCNE1, DLG4, IL12A, TNFRSF14, CACNG7, TOMM40L, CFB, ABL2, SND1, IRAK4, PSMD13, SNCAIP, TUBB4B, SRSF2, KLC2, GRK3, IRF7, HDAC2, RAE1, WNT6, CCND2, LAMA3, RIPK1, MSN, TNFSF14, FANCG, CSF3, CDC23, ADCY3, POLD1, CCNA1, DCTN2, DCTN4, ITGA11, ATP6V0A1, H2BC12, TLR3, NDUFA13, GNAS, IFNGR2, TAB1, GPS2, HDAC4, ITGA2, PML, DNAJB1, NDUFB4, CYBA, E2F1, CORO1A, SP1, CDC26, POLE, IRAK1, HAP1, PSMC3, RFXANK, STAT6, GRK6, CLDN9, XPO1, ITGA3, ATP5F1C, RPA1, MAPK3, VDAC1, NDUFA8, CCNA2, HLA-G, HTRA2, ATP5F1D, MACROH2A1, TLR4, TUBB, NFKBIB, CSF1, TGFB2, SAR1A, C1S, SRPK1, ATP5PO, SLC12A2, CASP8, TUBA4A, TCF3, NKX6-1, RPA4, INSR, CAV1, GNAI3, YWHAE, COX7A2, MX1, IKBKG, ITGAV, WNT9A, PKN2, COL5A2, TNFRSF11A, RELA, PLEKHM2, ADCY7, STAT5A, STAT2, ATP6V1E2, NRP1, CACNA1B, COX7B2, CSNK2A2, NDUFS3, RHOG, PIK3CB, FLNC, ALYREF, RAC3, ATP6V0C, ATP5PD, CLK1, PIK3CA, FOSL1, TBP, RILP, LAMB3, FZD9, GABRA2, ELK1, TNNT2, VDAC2, IFNAR1, SOCS1, TNFRSF10A, MAD2L2, CXCL2, IL4R, H2AC6, SLC2A4, TP53, MLX, MACROH2A2, ITCH, DLG1, NFYA, CHEK1, NTRK2, TJP1, GNAI2, POLR2A, PDE3B, THBS2, CSK, C3, SHC1, RPS6KA2, MAPK14, EGR3, IL23A, C1QBP, CACNB4, C2, CDH2, LRP1, CEBPA, NXT2, DAXX, CRTC1, FZD2, DYNC1LI1, ADRB1, ERCC1, PSEN2, VCAM1, SEPTIN1, PFN1, PMS2, IL6R, GNG12, BID, CTNNA1, VDR, NXT1, PTGS2, ADAM17, CCL2, POLD3, ARRB1, CLTCL1, NDUFA6, STAT3, UBE2R2, CREB3L1, SERPINE1, WNT5B, CLDN15, GPSM1, DVL3, UQCR10, TAF4B, NFYB, TGM2, FN1, EEF1D, POLR2H, ITGB7, MYH9, NOTCH1, NDUFB10, GRK5, LMNA, PPP2CB, ITGB6, LAMB2, RORA, ARAF, GAD1, TUBA1A, NDUFA11, CAMKK1, MED8, ATM, SRF, ADIPOR2, APBB1, HSPA9, RAG1, RXRA, CXCL1, HKDC1, CCL5, SREBF1, TRADD, IL1R1, PRKCD, PTMA, GPX1, SRSF4, MARCKSL1, ATP2A2, HLA-DOB, HLA-B, MAPK11, GNA11, IKBKB, KDELR1, PRKACA, HLA-C, UBA7, PTAFR, NDUFV2, TNFRSF10C, MAPK10, CXADR, IL11, NOD2, TG, GPR37, PIK3R3, NCF2, GNB5, ATF4, COL1A1, KAT2A, UBE2T, PSMD1, NCAM2, PTTG1, BAD, AKAP8L, UCHL1, HNRNPUL1, RORC, BNIP3, COX5A, PPARA, HDAC8, TOP3A, COXFA4, NDUFS7, TLR5, DCLRE1C, LRRK2, TGFB1, MUS81, CRK, GNA15, CAMK2D, ATP6V0D1, ITGB2, LEF1, NDUFA1, PIK3C3, APOE, CRTC2, SDC2, MSX2, TICAM1, H2BC5, EEF1A2, ATP6V0D2, REST, ARHGEF26, JAM2, UBE2L6, LSP1, ENTPD1, TAF13, ATRIP, TMPRSS13, ATP6V1E1, PPP2R1A, ATP5MC3, TUBA1B, OAS3, CD1D, PPIF, CREM, ARPC1B, PDE4A, KAT2B, RAB9B, CALR, SDHB, DNM2, GIT1, POLR3E, TUBA1C, PLA2G4A, SPHK1, BMAL1, H2AC8, EIF3E, TP73, IFIT1, ARHGEF12, ORAI1, DDX39B, NDUFB2, MAP2K7, IRF3, MME, CCND1, CASP1, HDAC10, CD44, E2F2, UQCRC2, COX5B, C5, MYBL1, HSPB1, ATP6V0B, KDELR3, CLDN4, POLR1C, RACK1, PER1, SERPINB4, ACTB, PDIA4, PLCB1, IKBKE, COL3A1, RAC2, TRIM21, TRRAP, PLCB3, CSNK2A1, HLA-A, LEPR, CASP10, DVL2, GNA13, THBS1, MAP2K4, COL4A4, ATP6V0A4, FZD7, GNAO1, CREB3L2, BCL2, DERL1, CDC42, GTF2I, PRKX, CACNB3, WNT7A, TCF7L1, XIAP, ATF3, PLCG1, BACE1, JAM3, PKP2, CLTC, POLR2G, NUP98, MAD2L1, TUBB6, BCL2L13, EIF3H, SKP2, WASF2, MYC, PDE7B, NDUFS6, TNF, HDAC1, SPHK2, NDUFA12, FDPS, RHOA, UQCRB, TELO2, CACNG8, CXCL10, RMI1, NFKBIE, PIK3CD, CCNB2, SLC25A4, POLR2F, POLR2D, POLR3C, AKT2, PPP2R2A, NCOR2, CAMK4, HLA-DMA, PRKCA, BCL2L11, GJA1, F11R, TRAF2, GRM3, ITGB4, PTK2B, HNRNPK, GABRQ, NFATC2, NDUFV3, FPR1, MAOA, CTTN, CAMK2B, ITGA2B, NAE1, GABRG2, EIF2AK2, TPM2, NUCLEOLIN, LDLR, KRT10, TAF5, EEF1A1, EME1, MAP2K6, PTK2, DDX3X, HCFC1, CFLAR, POLR2E, BIRC2, TAF10, DNAH2, UBA1, DSC2, NDUFS4, FANCE, TNFSF11, DNM1, GTF2IRD1, GNAZ, NDUFAB1, SERPING1, RAB5A, TCIRG1, ADA, ITGA5, ATF2, CLTB, ANAPC4, IL7R, POLD2, ATP5F1B, TAP1, CACNA1C, LAMC2, SLC29A1, NDUFB5, PDE2A, ITGA4, LAMP2, BIRC3, TTN, CDC16, CASP3, PTPRN2, OAS1, COX8A, ICA1, CSF2, CDC27, BRAF, NCSTN, APH1B, IL1B, TUBB3, CD81, IRF1, CPE, ADORA1, PKIA, OCLN, SNRPD3, NFYC, PLCB4, CD14, RAN, KCNJ11, STAT4, TUBA3C, DOCK1, TH, TLR2, CTNNB1, MAF, ITGB1, NECTIN1, HSPA5, POLD4, PSMD11, DNAJC3, ATP5F1A, POLE3, WNT10B, ARHGAP10, CLDN23, BACE2, ADORA2B, PPP1R1B, HBS1L, NRAS, COL4A6, EMD, TCF7, KLRC1, COL5A1, GATA3, BRIP1, GNG4, MAP3K5, NDUFB11, POLR3D, MYBL2, FBXW11, GRIN2D, GNG11, THBS3, DIAPH1, PLA2R1, CREB5, UQCRC1, ATP6V1F, MASP1, GUCY1B1, NDUFA10, IRAK2, CHEK2, CAV2, ARPC5, SKP1, COL27A1, COL11A1, EIF4G3, MAP3K1, BAX, TLN2, APC2, PINK1, NDUFC1, CDC34, CCL20, TBPL1, TCF7L2, GRIN3A, PDGFRA, ATP6V0E2, MAVS, RRAS, PDGFA, PPP3R1, EGFR, BUB1B, HDAC3, PFN4, PARK7, IL6, HIP1, RPS6KA3, GNA12, CREB1, ITPR2, PPP3CA, ALS2, FLNB, SLX4, PRKACB, PSMC5, PRKAG2, DDB1, PAK1, MYB, F2RL1, POLR2B, MET, ACTN4, RAC1, HSPD1, PRKCQ, WNT5A, BCL10, POLH, NR1H3, FANCB, HLA-DRA, NDUFA3, PLA2G4E, ETS1, UQCRQ, POLR2L, PTPRZ1, CACNA2D4, PSMD7, IL18, AP2A2, HLA-DPA1, APAF1, SNRPD1, WASF1, SMAD2, RO60, NCK2, WDR48, GNB2, HSPA1A, PLA2G4C, GNAL, STAT1, GNG10, EIF4G2, PRKAA2, SIRT1, COL2A1, PKN1, LAMA2, RB1, CCNE2, UQCR11, ANAPC11, HHEX, PPP1CB, FZD4, LYN, IL1A, ILK, NR5A2, CLEC7A, NDUFA2, RPA3, XBP1, PDE4B, DSP, SPN, HSF1, ETS2, TAF6, ITGA7, BHLHA15, TYK2, MRAS, COX6B1, RSAD2, H2AZ1, FAAP100, CXCL12, NCF1, CANX, TNFRSF1A, PAX6, IGF1R, MYD88, CFL1, SDC1, ACTC1, EIF2AK3, PPARG, SERPINB6, CD40, TUBB2B, WNT16, MYH14, CD86, ADAM10, NEFM, SELPLG, CDK5R1, ITGA10, ADAR, CACNA2D3, AP2A1, SP100, POLI, MAPT, H2AX, CAPN2, RAP1A, CLOCK, CACNA1S, IL2RB, SGCB, IRS1, NDUFS1, CBLC, YWHAB, RANBP3, RYR1, ANAPC5, MAP2K3, JAK1, MAPK1, SEC61A1, NDUFA7, MMP1, PSMC4, PFN2, WNT11, AP2S1, APP, SRSF9, GUCY1A2, NRF1, SRSF7, SEPTIN8, CBLB, SERPINB13, THOP1, ATP5PB, COX6B2, H2AC25, BCL2L1, TRAF6, FZD10, UBE2J2, PKN3, TAB2, HBA1, LAMC1, SRSF1, CXCL3, CASP7, RAB7A, FZD1, KRT18, C1R, AP2B1, DYNC2H1, CAMKK2, JAK2, PRKAA1, CDC20, DMD, IL15, GABRA3, GRIN2A, KPNA2, IL1R2, PXN, RAP1B, ROCK1, TNFAIP3, EEA1, MAPK13, APH1A, TMPRSS2, FYN, CFI, RPS6KA1, FLNA, POLE4, WNT7B, CD2AP, NDUFB9, POLR3K, REV3L, COX6C, SEC61G, ABL1, GABRP, PRKCE, ITPR1, HLA-DQB1, CLDN1, SERPINB3, DNAH1, UBE2G2, MLXIPL, PDGFB, HK2, HDAC5, CDKN2C, NDUFS5, TJP2, CTSS, GRIN3B, TPM3, ENTPD8, HTT, WNT3, SAR1B, SOD1, TSPO, NOD1, SIN3A, JUP, CACNA2D1, CBL, CD8A, LAMP1, PLCB2, AKT3, TNFSF10, CPSF4, LCK, GUCY1A1, JAK3, TRAF1, POLR3G, CARD9, IDE, WNT4, TOP3B, PPP3CB, TAF9B, NEDD4, IL15RA, CXCR1, YWHAG, RYR2, NDUFS8, VEGFA, HLA-DPB1, ARPC3, PRKAB2, ENTPD3, IFNAR2, ICAM1, KSR1, UQCRFS1, ANAPC2, RNASEL, CRKL, SOD2, YWHAH, LTB
Column: 41598_2017_19010_MOESM15_ESM.xlsx-ZsG_vs_LN1-Unnamed_240
Caption: and interactions with the extracellular matrix (ECM) than ZsG cells (Supplementary Tables 7A and **7B**)  Supplementary table 7B

Genes (265): CALB1, BIRC3, PIK3CB, GNA15, PARD6A, EDN1, HDAC3, TAF5, TBPL1, GDF9, GAB2, SCD, IL12A, PERP, PITX2, EIF4E, ACACA, SLC2A4, CAB39L, ID4, DRD2, CDK7, PRKAB2, DBF4, COL2A1, INSR, CAMK2D, ATP6V1E2, TNXB, FRAT2, CTNNBIP1, FASN, GTF2H2, PIK3R3, TAF8, CFTR, SOCS7, MAPT, EEF2, THRA, FZD5, MED16, SKP2, PRKX, GHR, PLD2, VEGFA, CDKN1B, STK11, TEAD4, CLTB, SPRY2, ADRA1B, PPP2R5D, ADORA2B, F2R, MAP2K7, DKK1, GTF2H2C, TAF7, TP73, BMP2, ACOX2, BUB1B, CCND3, HSD17B1, FKBP4, RASSF6, IL15RA, CDC20, ITGA10, KCNB1, CDS1, RAC3, CDC37, PLA2G4E, MED24, CYP1A1, IL6R, RGL2, LPAR3, GTF2H4, COL4A4, DVL2, PIAS4, RPS6, SESN1, ACSBG2, JUNB, UGT1A6, SKP1, SULT2B1, PLA2G6, NOTCH3, PGAM5, ITGA2, GADD45B, CCNA1, VDAC3, SESN2, NPAS2, CCNA2, GLI1, COL4A1, BCL2L11, CCNB1, ETS2, CSNK1G2, ANGPTL4, ADCY9, PLK1, IL20RA, SPHK1, STK3, RORC, ULK3, MCL1, CCNG1, RASAL1, E2F2, IMPA2, HSD17B8, PPM1D, NKD1, TYK2, HMMR, DUSP1, RASSF5, STEAP3, RAPGEF5, PLA2G2A, TP53, MAP2K6, CDKN1C, SCNN1G, SCD5, SRD5A3, RPS6KB2, CDC26, FBXW11, DDB2, MLST8, TNFSF11, AKR1D1, ADRB2, WNT10B, ELOB, RPS6KA1, CPLX1, PER1, SREBF1, ATP6V1B1, PRKAG1, CCL2, EIF4EBP1, MYC, FKBP5, FGFR4, E2F5, CSF1R, TAS2R5, RXRB, ORC2, STAT5B, IL20RB, SFN, ATP1A1, PPP2CA, CAMK2B, CDC23, FGFR3, FOXO3, VDAC1, ZMAT3, ULK2, PFKM, FZR1, NR1D1, HSPB1, CISH, NF2, TAF11, WNT2B, FZD10, ARRB2, FZD6, SMAD5, ATF4, EIF4B, MYB, CCND2, CCNB2, TICAM1, CBLC, MAD2L1, SOX2, CDC25C, RPS6KB1, SPRY1, DDIT4, CPT2, SERPINB5, AKR1C3, ITGB4, PLA2G12A, DBI, CAMKK2, MKNK2, TFDP2, ECSIT, SPRY4, HSD11B2, GTF2IRD1, TBP, PTTG1, ID2, LPAR2, SPP1, YWHAE, BCL6, MAP2K2, GUCY1A1, NKD2, GABRG2, LAMTOR3, INHBE, CD82, MAP2K5, GPC4, TLR2, RAP1GAP, RAB3A, SLC27A4, CHEK2, ATP1B3, SLC27A5, AKR1C1, TAF9, GABRP, PDHA1, LAMA2, FOXO1, LPAR6, CSNK1A1, ESR1, PLA2G4A, SLC27A6, RAPGEF6, MAPKAPK3, CCNH, ACSL1, NOTCH1, ATP6V0B, ANGPT4, THEM4, RUVBL1, TAF4B, PLA2G4B, CAMKK1, APC2, SMAD1, AXIN2, MAPK10, VDR, ANAPC11
Column: 41598_2017_19010_MOESM15_ESM.xlsx-LN1_vs_LN2-Unnamed_61
Caption: and interactions with the extracellular matrix (ECM) than ZsG cells (Supplementary Tables 7A and **7B**)  Supplementary table 7B

Genes (179): PIK3R3, PPP2CA, FKBP4, CAMK2B, ANGPT4, TP53, PLD2, FBXW11, DKK1, MAD2L1, ECSIT, RUVBL1, CAB39L, CCNA2, SOCS7, FZD10, EIF4E, MAP2K7, ACOX2, DVL2, FKBP5, CDKN1B, ID2, CPT2, RPS6KB1, PRKAB2, TFDP2, SCD5, ORC2, DBF4, RXRB, LAMTOR3, CDC20, WNT10B, CXCR1, PLA2G4A, SKP1, ESR1, BCL6, RPS6, PIAS4, TICAM1, AXIN2, BIRC3, NF2, FZD5, RASSF6, CAMK2D, ETS2, FGFR3, SLC2A4, RASSF5, MAP2K6, ACACA, WNT2B, TP73, PLK1, GRK6, LPAR3, BUB1B, INSR, SPHK1, RAP1GAP, DDIT4, ARRB2, CBLC, RPS6KB2, JUNB, MKNK2, MAP2K5, RAPGEF5, SLC27A4, PLA2G12A, GADD45B, MAPKAPK3, RASAL1, ADCY9, FOXO3, NKD2, PGAM5, CISH, IL6R, ULK3, BCL2L11, TRIP10, GAB2, E2F2, PLA2G2A, EIF4B, NOTCH1, DUSP1, CSNK1A1, CDS1, CDC23, PTTG1, ATP1B3, PARD6A, TEAD4, CDC25C, SMAD1, HSPB1, EDN1, ATP1A1, EIF4EBP1, CSF1R, PLA2G4B, STAT5B, DBI, TNFSF11, CCNB2, NKD1, ANAPC11, FGFR4, PIK3CB, MAPT, SLC27A6, DRD2, NOTCH3, SFN, ANGPTL4, SOX2, PRKX, BMP2, ATF4, MYC, CXCL9, GPC4, E2F5, ACSL1, FASN, CCL22, STK3, CCND2, CCL2, HDAC3, ACSBG2, VEGFA, CCNA1, CCNH, ELOB, MAP2K2, FZD6, MED16, CDC26, MAPK10, FOXO1, PLA2G6, PRKAG1, CTNNBIP1, MED24, APC2, LPAR2, CHEK2, PLA2G4E, SKP2, RAC3, SCD, F2R, THRA, FRAT2, RGL2, CDK7, RPS6KA1, SREBF1, ADORA2B, ULK2, RAPGEF6, MLST8, FZR1, STK11, PRKAR1B, CDKN1C, PDHA1, SLC27A5, YWHAE, CCL27, CCNB1, IMPA2, CCND3
Column: 41598_2017_19010_MOESM15_ESM.xlsx-LN1_vs_LN2-Unnamed_63
Caption: and interactions with the extracellular matrix (ECM) than ZsG cells (Supplementary Tables 7A and **7B**)  Supplementary table 7B

Genes (264): CASP1, TOP3B, PRPF38A, GRK6, TEAD4, THOC3, LSM2, CHERP, ANAPC11, PLA2G4B, PYM1, SNRPE, NEIL2, CDC40, CCL22, E2F2, SESN1, GGT6, ETF1, JUNB, UBE2G1, IMPA2, CDK7, MAD2L1, STEAP3, FZR1, ZMAT2, RBM22, FLAD1, CBLC, SKP1, CCNA1, MAP2K7, POLR3G, ODC1, EIF4EBP1, FOXO1, ATG4C, PRKAR1B, MSI2, SF3A2, RFC4, IMPDH2, POLR3D, TFDP2, RPA1, FIP1L1, PPIL1, ATF4, CCNH, CDC23, PERP, ATG4B, ADH5, IRF7, SNRPD1, MAPK10, PIK3R3, GSTP1, TXNDC12, ULK3, WNT10B, FZD5, UBE2D2, GGCT, ATG4D, PDHA1, ERCC8, SMAD1, CFTR, PPM1D, DBF4, CPSF4, ARRB2, ENDOG, DDB2, TICAM1, IL6R, HLA-DPA1, AKR7A2, CUL7, CCNG1, PRKAB2, CDKN1C, SF3B5, GAB2, ACP3, YWHAE, LSM7, ZMAT3, PPP2CA, LSM4, PARD6A, RPS6, APC2, MID1, POLR1C, RPS6KA1, RPS6KB1, IL15RA, BUB1B, CD82, GSS, CASP6, STAT5B, PRKX, CISH, GADD45B, STK3, CCNB2, FZD6, RXRB, FBXW11, PMS2, CXCR1, THRA, PLK1, SERPINB5, EIF4E, CD86, SESN2, CAMK2B, INSR, F11R, TP53, CDC34, ITPA, UCK2, GSTA4, ANGPT4, PRPF8, CHEK2, PELO, ESR1, TNFRSF10A, FZD10, SOCS7, CCND2, POLR2H, SRM, NLGN4Y, KEAP1, MYC, SRSF7, AKR1C1, NAA38, UGT1A6, PABPC3, RBM8A, TDG, CDC26, CCL2, SNRPD3, SNU13, RPS6KB2, STK11, GCLC, ADCY9, XAB2, VEGFA, ULK2, BIRC3, ALDH3B2, KLHL13, SOX2, BCL6, HLA-DOB, POLR2F, BIVM-ERCC5, CXCL9, GTF2H2, CAMK2D, DAPP1, CYP1A1, ELOB, IL18, ABCA12, MAP2K5, RASSF6, RAD50, BMP2, RAD23A, MSH3, ATP1A1, GLUD2, IMPDH1, PLA2G4E, BCL2L11, EIF4A3, PPP2R5D, TXNL4A, PIK3CB, UPF1, GSTO2, GTF2H4, PTTG1, PLA2G4A, ABCG1, ABCA5, NOTCH1, CCNA2, MPG, MAP2K2, MED16, VTCN1, CCND3, NECTIN1, NCAM2, XRCC4, PRKAG1, BIVM, UPP1, CCL27, GTF2H2C, POLL, TNFSF11, HNRNPA3, AXIN2, CDC20, ORC2, MKNK2, E2F5, PGAM5, ICAM3, HDAC3, PPIE, BUD31, EDN1, HLA-DPB1, PIAS4, GLUD1, CDKN1B, NKD1, SFN, CDS1, WNT2B, OCLN, RAC3, ID2, CDC25C, DVL2, MED24, MAP2K6, POLR3E, ANPEP, PRPF4, SKP2, RNMT, CNTN1, NOTCH3, EME1, ATP1B3, CLDN15, SLC2A4, NF2, DFFB, UBE2G2, FOXO3, CCNB1, NTHL1, POLR2E, RNASEH2A, TOP3A, TP73
Column: 41598_2017_19010_MOESM15_ESM.xlsx-LN1_vs_LN2-Unnamed_65
Caption: and interactions with the extracellular matrix (ECM) than ZsG cells (Supplementary Tables 7A and **7B**)  Supplementary table 7B

Genes (212): PPP2R5D, NT5M, FCSK, XRCC4, TP53, GFUS, STK3, EIF4EBP1, IMPDH2, ADPRM, RPS6KB2, GART, SLC27A6, DBI, CDC23, GMDS, PDE5A, ATIC, SLC27A4, SLC27A5, RASSF6, SCD, RAC3, CCNH, CCND2, ADCY9, PLA2G2A, POLR1E, CPT2, NUDT16, PRKAG1, NKD1, GLUD2, HSPB1, ANGPT4, RPA1, MAPKAPK3, RGL2, AK2, NME1, CCNB1, ANGPTL4, FBXW11, PFKM, CSF1R, PLD2, F2R, BCL6, BMP2, RAP1GAP, VEGFA, PIK3R3, GADD45B, FGFR4, GTF2H2, GNPDA1, TFDP2, AK4, PLK1, CTPS2, MAPK10, PAPSS1, CCNA2, BUB1B, DERA, NME2, CDK7, SPHK1, POLR1H, SMAD1, UCK2, STK11, NT5C, GTF2H4, CCND3, MYC, SCD5, FZD5, CAB39L, RAD23A, POLL, AK3, POLR3E, DDB2, CAMK2D, WNT2B, CBLC, POLR2F, IMPDH1, BIVM, PLA2G4B, NUDT5, PLA2G4A, ACSBG2, RAD50, PARD6A, CAMK2B, EIF4B, DHODH, ANAPC11, CHEK2, FZR1, MAD2L1, HDDC3, NUDT2, ULK3, GLUL, RFC4, BIVM-ERCC5, LPAR3, YWHAE, APC2, FGFR3, INSR, CDC20, CCNB2, PRKX, CDC26, POLR2D, PRUNE1, CA12, GAB2, ULK2, RAPGEF5, CDKN1B, ENTPD2, STAT5B, RAPGEF6, DVL2, FZD6, PPP2CA, POLR1C, MAP2K2, LPAR2, PLA2G6, DBF4, POLR3D, PRKAB2, SKP2, ID2, RNASEH2A, ENTPD1, FZD10, POLR3G, CCNA1, ORC2, FOXO1, UPP1, ADORA2B, APRT, CA5B, PFAS, EIF4E, PLA2G12A, E2F5, POLR2H, TP73, DRD2, POLR1B, RPS6KA1, ENTPD3, NF2, PTTG1, NTPCR, MAP2K7, CAD, SLC2A4, RASAL1, FOXO3, HEXB, RASSF5, AXIN2, GALK1, ADSL, TEAD4, RXRB, ACOX2, TKT, RPS6, PIK3CB, CYB5R1, SKP1, PRPS2, BCL2L11, ERCC8, TXNRD3, GMPR, MLST8, WNT10B, DCTPP1, NME3, CDKN1C, CA9, SOX2, PLA2G4E, NME1-NME2, POLR2G, GLUD1, PGLS, ACSL1, SFN, RPS6KB1, GUCY1A1, ETS2, PDE4B, DDIT4, POLR2E, CDC25C, ITPA, GTF2H2C, MAP2K6, E2F2
Column: 41598_2017_19010_MOESM15_ESM.xlsx-LN1_vs_LN2-Unnamed_67
Caption: and interactions with the extracellular matrix (ECM) than ZsG cells (Supplementary Tables 7A and **7B**)  Supplementary table 7B

Genes (189): CLTB, PLA2G4B, MAPKAPK3, LAMA2, NOTCH1, ATP1B3, UQCRQ, IL12A, FBXW11, MAML3, COX8A, UGT1A6, DCTN4, PRKX, CXCR1, CAMKK2, HSD11B2, FECH, COX7C, HMBS, IL15RA, CPLX1, FOXO3, PPOX, CBLC, ATP1A1, GUCY1A1, NOTCH3, NR3C2, SKP1, STAT5B, RPS6, ATP6V1E2, RAPGEF5, RFNG, PLA2G12A, HMOX2, CXCL9, ICAM3, MT1X, ADRB2, VEGFA, IL6R, PLA2G4A, SCNN1G, ADORA2B, TP53, UQCR11, CCL22, UQCR10, ADRA1B, FRAT2, PLA2G4E, MYC, RAC3, UQCRH, GABRP, TNNT2, MAP2K6, WNT10B, EIF4EBP1, SLC26A6, ARRB2, UQCRC1, CCL27, CLDN15, COX10, KCNJ2, SPHK1, SPRY2, NKD2, SPP1, OCLN, PRKAB2, PGAM5, ATP6V0B, GABRG2, ATOX1, NECTIN1, SLC5A1, CCL2, GRK6, PPP2CA, MKNK2, INSR, RUVBL1, GPC4, PPP2R5D, CTNNBIP1, FZD6, STEAP1, GAB2, BMP2, ANPEP, MMAB, NCAM2, ITGA10, BIRC3, IL20RA, MAP2K2, CAMKK1, MAPK10, SOCS7, PIK3R3, SFN, CD86, NLN, MAP2K7, EDN1, ADCY9, FZD5, RPS6KB2, CSF1R, ATF4, CCND2, CSNK1A1, NLGN4Y, RASSF5, CNTN1, TYK2, FGFR3, RAB3A, COL4A1, PIAS4, PRKAG1, ATP6V1B1, EEF2, HSPB1, RGL2, MT2A, FGFR4, TNXB, ELOB, PIK3CB, HLA-DOB, DVL2, HLA-DPB1, PDHA1, WNT2B, CYC1, EIF4E, HMMR, THOP1, RGS2, RASAL1, F11R, COX5B, ALAS1, CAMK2D, ESR1, PLA2G6, ITGA2, PLA2G2A, FZD10, AXIN2, COL4A4, DKK1, JUNB, MT1F, EPRS1, DYNC2H1, RPS6KB1, PLD2, MAP2K5, ETS2, COX6C, APC2, CISH, ANGPT4, UQCRB, CAMK2B, VTCN1, GLI1, NKD1, HLA-DPA1, COL2A1, CSNK1G2, COX5A, IL20RB, CDKN1B, COX4I1, SPRY4, ITGB4, UQCRC2, GHR, VDR, TNFSF11, CCND3, SPRY1
Column: 41598_2017_19010_MOESM15_ESM.xlsx-LN1_vs_LN2-Unnamed_69
Caption: and interactions with the extracellular matrix (ECM) than ZsG cells (Supplementary Tables 7A and **7B**)  Supplementary table 7B

Paper: PMC5792437 (part 35 of 66)
